Source: Rummagene, which extracts columns of genes from supplementary tables. Genes are given as human symbols even where the study used another organism, and not in the table's order.

Genes (8): F10 F7 F9 F2 ATP5PF F5 F8 F3
Column: ijerph-20-03487.nxml--Sub-Vectors; ijerph-20-03487.nxml--Newly_Added
Caption: 10 features is finally obtained. The detailed steps for updating S are shown in **Table 6**  Steps for updating the optimal feature set and the classification accuracy associated with each stepF7F5F4F1F6F3F2F10F9F8

Paper: PMC9958593
